Gene lists read by software from the paper's tables and supplementary files (Rummagene). Names were converted to human gene symbols, whatever the organism studied; row order is not kept.

Genes (34): TACSTD2 SERPINE1 ACVRL1 LAMA5 JAG1 IL11 ADGRA2 GALNT7 AGT COL7A1 AGRN SCG2 ANGPT2 INHBE TNS1 ICAM1 FGF9 CCL5 COL6A3 CADM1 CLEC2B NOTCH1 P3H2 COL5A1 PLAUR LAMA4 CALCRL CGN CHRDL1 SPDEF ITGA1 TGFB2 HEG1 TBXA2R
Column: 41419_2019_Article_2122.nxml--Gene_ID
Caption: For determination of the DAPK**1**  Fold change difference of mRNA expression of DAPK1 ko clones versus HCT116IL11TACSTD2CLEC2BP3H2LAMA4CCL5SPDEFCHRDL1SERPINE1COL5A1HEG1AGRNTGFB2COL7A1GALNT7PLAURCGNITGA1NOTCH1TBXA2RLAMA5TNS1JAG1CALCRLGPR124SCG2INHBECADM1ACVRL1COL6A3FGF9AGTANGPT2ICAM1

Paper: PMC6879526
